Paper: PMC8485054
Gene lists read by software from the paper's tables and supplementary files (Rummagene). Names were converted to human gene symbols, whatever the organism studied; row order is not kept.

Column: TRC2-7-e12211-s001.xlsx-Helix_csv_bed_file_output_for_g-Table_S2_SNPs_considered_for_imputation_and_their_putative_functional_roles_if_known
Caption: 23, 24, 25, 26, 27, 28, 36 The SNPs considered are listed in Table **S1**  SUPPLEMENTARY INFORMATION  Click here for additional data file
Genes (33): ABCA7 APOE ARID5B BIN1 CASS4 CD2AP CD33 CLU CR1 DSG2 EPHA1 FERMT2 GLIS1 GLIS3 GMNC GRN HLA-DRB5 INPP5D MEF2C MS4A4A MS4A6A NLRP1 NME8 PCDH8 PICALM PTK2B PTPRD SERPINB1 SORL1 TREM2 UNC5C ZCWPW1 ZNF3

Column: TRC2-7-e12211-s002.docx-0-Gene
Caption: final adjusted model plotted over the Silverman et al. data is shown in Figure **S1**  SUPPLEMENTARY INFORMATION  Click here for additional data file
Genes (35): ABCA7 APOE ARID5B BIN1 CASS4 CD2AP CD33 CELF1 CLU CR1 CTDP1 DSG2 EPHA1 FERMT2 GLIS3 GMNC GRN HLA-DRB5 INPP5D MEF2C MS4A4A MS4A6A NCSTN NLRP1 NME8 PCDH8 PICALM PTK2B PTPRD SERPINB1 SORL1 TREM2 UNC5C ZCWPW1 ZNF3
